Paper: PMC9368203
Source: Rummagene, which extracts columns of genes from supplementary tables. Genes are given as human symbols even where the study used another organism, and not in the table's order.

Column: Table_1.xlsx-Table_S1-Unnamed_1
Caption: as per the manufacturer’s instructions. The probes of target regions for 260 genes ( **Supplementary Table S1**)  Click here for additional data file
Genes (225): A2M, ABCA13, ABL1, AIP, AKT1, AKT2, AKT3, ALDH1A1, ALK, ANKRD36, APC, ARAF, ARHGEF12, ARNT, ARNT2, ATP6V1G3, ATRX, BAP1, BCAR1, BMAL1, BMS1, BRAF, BRCA1, BRCA2, CACTIN, CAPN2, CARD11, CASP7, CASP8, CBL, CBLB, CCND1, CDC27, CDC42, CDH1, CDKN2A, CHGA, CLPTM1L, CLVS1, COG7, CRK, CS, CSDE1, CTCF, CTNNB1, DAXX, DDX11, DDX3X, DLD, DLST, DNM1, DNMT3A, DOK1, DOK4, DOK5, DVL2, DYNC1I1, EGFR, EGLN1, EGLN2, EGLN3, ELMOD3, EPAS1, ERBB2, ERBB3, ERBB4, ERRFI1, FBXW7, FCGBP, FGF1, FGFR1, FGFR2, FGFR3, FGFR4, FGFRL1, FH, FHIT, FKBP9, FLT3, FRG1, FRS2, GDNF, GFRA1, GNAS, GOT2, GPR135, GRB10, GRB2, GRB7, H3-3A, HERC2, HIF1A, HIF3A, HNRNPM, HRAS, HYDIN, IDH1, IDH2, IDH3B, IGF1R, IGF2, JAK2, KDM4A, KIF1B, KIT, KLK10, KLK13, KMT2C, KMT2D, KRAS, KRTAP4-11, LAMA4, LRP1B, MAML3, MAP2K1, MAP2K2, MAP3K1, MAPK1, MAPK3, MAPK8, MAX, MDH1, MDH2, MDM2, MEN1, MERTK, MET, MITF, MSH3, MTOR, MUC16, MUC4, MYC, MYCN, MYD88, MYO5B, NBPF10, NCOR1, NELFE, NF1, NGF, NGFR, NR1H2, NR3C2, NRAS, NTRK2, NTRK3, OGDH, OSBPL6, P2RY1, PAK2, PALB2, PBRM1, PCM1, PDE8B, PDGFRA, PIK3CA, PIK3CB, PIK3CD, PIK3R1, PIK3R2, PIK3R3, PLCB3, PLCG1, PRELID3A, PRICKLE2, PRKACA, PRKAR1A, PRKAR2A, PRSS3, PSG11, PSMA7, PSMF1, PTEN, PTPN11, PTPRT, RAC1, RAF1, RASA1, RB1, RET, RFPL4A, RSRC2, SCNN1B, SCNN1G, SCRIB, SDHA, SDHAF1, SDHAF2, SDHB, SDHC, SDHD, SETD2, SHC1, SHC3, SLC25A11, SLC26A3, SLC35G5, SLC45A3, SMO, SOS1, SP1, SPHKAP, STAG2, STAT3, SUCLG2, SYNE1, TCF4, TERT, TGDS, TGFB1, TMEM127, TP53, TP53BP1, TP53BP2, TP53I13, TRHDE, TSC1, TSC2, TTN, TUBB4A, UBTF, VHL, WDR11, ZNF285

Column: Table_1.xlsx-Table_S2-Table_S2_List_of_25_germline_susceptibility_genes
Caption: as per the manufacturer’s instructions. The probes of target regions for 260 genes ( **Supplementary Table S1**)  Click here for additional data file
Genes (21): BAP1, DNMT3A, EGLN2, FH, KIF1B, MAX, MDH2, MEN1, MERTK, MET, MITF, NF1, RET, SDHA, SDHAF2, SDHB, SDHC, SDHD, SLC25A11, TMEM127, VHL

Column: Table_1.xlsx-Table_S3-Unnamed_3
Caption: as per the manufacturer’s instructions. The probes of target regions for 260 genes ( **Supplementary Table S1**)  Click here for additional data file
Genes (17): BRAF, EPAS1, FGFR1, FGFR2, FH, H3-3A, HRAS, MDH2, NF1, PRKACA, RET, SDHA, SDHB, SDHD, SMO, TMEM127, VHL

Column: Table_1.xlsx-Table_S4-Unnamed_16
Caption: as per the manufacturer’s instructions. The probes of target regions for 260 genes ( **Supplementary Table S1**)  Click here for additional data file
Genes (157): A2M, ABCA13, ABL1, ACACA, ACAT1, ACO1, ACO2, AIP, ALDH1A1, ALK, ANKRD36, APC, ARAF, ARHGEF12, ARNT2, ATRX, BCAR1, BMAL1, BMS1, BRAF, BRCA1, BRCA2, CAPN2, CARD11, CBLB, CDKN2A, CHGA, CLPTM1L, COG7, DAXX, DDX11, DNM1, DNMT3A, DOK1, DOK4, DOK5, DVL2, DYNC1I1, EGLN2, ELMOD3, EPAS1, ERBB2, ERBB3, ERBB4, FBXW7, FCGBP, FGF1, FGF2, FGFR1, FGFR2, FGFR3, FGFR4, FH, FHIT, FKBP9, FLT3, FRS2, GNAS, GOT2, GPR135, GRB7, H3-3A, HERC2, HIF3A, HRAS, HYDIN, IDH1, JAK2, JMJD1C, KDM1A, KDM2A, KDM3A, KDM5A, KDM5B, KDM5C, KDM6A, KDM6B, KIF1B, KIT, KLK10, KMT2C, KMT2D, LAMA4, LRP1B, MAML3, MAPK1, MAPK3, MDH2, MDM2, MET, MITF, MSH3, MTOR, MUC16, MUC4, MYCN, MYD88, MYO5B, NBPF10, NCOR1, NF1, NR1H2, NR3C2, NTRK1, NTRK3, OGDH, PBRM1, PCM1, PDGFRA, PIK3CA, PIK3CB, PIK3R1, PIK3R2, PIK3R3, PLCB3, PLCG1, PRICKLE2, PRKACA, PRKAR2A, PSMF1, PTPRT, RB1, RET, RFPL4A, SCNN1B, SCNN1G, SCRIB, SDHA, SDHAF1, SDHB, SDHD, SETD2, SHC1, SLC25A11, SLC26A3, SLC35G5, SMO, SPHKAP, STAG2, STAT3, SUCLA2, SUCLG1, SUCLG2, SYNE1, TERT, TMEM127, TP53, TP53BP1, TP53BP2, TSC1, TSC2, TTN, UBTF, VCL, VHL, WNT1, ZNF285
